Paper: PMC8274021 (part 1 of 2)
Gene lists read by software from the paper's tables and supplementary files (Rummagene). Names were converted to human gene symbols, whatever the organism studied; row order is not kept.

Column: 12876_2021_1869_MOESM2_ESM.xlsx-mRNA-Molecular_characterization_of_TGF-beta_high_group
Caption: molecular features across GIAD, a procedure was designed with analytic pipeline outlined in Fig. **2**  Additional file 2. Molecular characterization of TGF-beta in GIACs
Genes (1873): KCNE4, SLC2A14, NEGR1, GRAP2, FGF13, GOLGA8M, ZNF334, CCDC180, ART4, EDARADD, CAMK2A, FPR3, DCLK2, CHI3L1, ASGR2, SFMBT2, NPFFR2, PAK3, CD300C, CEACAM21, ANK2, STC2, CRLF2, TCF21, DUSP26, MAGEA8, HCK, NRXN3, SGCA, UPB1, ACTA2, SCN2B, CCIN, COL21A1, MEF2C, ZNF257, MYH13, SRGN, SHE, GIMAP6, IL24, FGF14, CXXC4, DCX, LOXL4, WSCD2, PRKAR2B, RXFP1, NALCN, TLR6, NEXN, ITGA2B, JPH2, GPR34, ADAMDEC1, STAC2, AGTR1, PTX3, DRD2, ARSB, KCNK12, CD200, COL8A2, CACNB2, CYSLTR1, PARVG, FLT3, CFHR1, FAP, CD4, SALL2, PDE3A, PDGFRL, CLEC4C, PKNOX2, HEYL, PCSK1N, CDH19, MYEF2, COL5A1, DEMA1, B3GAT1, PLCXD3, SIGLEC10, KCNS1, PODN, ADAMTS12, AFF3, AP3B2, MGAT5B, MYO16, ADAMTS2, CYBB, VIPR2, CD300E, MMRN1, GPNMB, TGFB3, NAIP, CLMP, ZSCAN18, RDX, USP51, DCBLD2, CNKSR2, ZNF736, CSMD1, KCTD12, DIO1, CCL7, SIGLEC1, HDX, SPATA21, MFAP5, C1R, FGF2, CORO2B, PIK3R5, GBP5, APOC1, DZIP1, CADM1, CSMD3, SYP, CD69, SGCD, PEG3, MAP1A, RSPO3, GPX8, STMN2, FNDC5, LAYN, TMEM200B, GCK, PIK3R6, ELOVL4, GRP, GPR141, ARRDC5, PABPC4L, KCNG3, TASL, GC, CMKLR1, KERA, MS4A4E, ANKRD55, MITF, PLPPR4, DOCK8, IQSEC3, FRY, MMP2, LINGO2, SLC1A3, SLFN14, PTGDR, PI15, SMOC1, FGD1, CD1C, COL6A3, ASB5, ITGAL, KCNMA1, LRRC63, DLGAP3, EVC2, GIMAP1, ADAMTSL3, GHR, FCGR2A, PZP, MAP3K15, LTA, CERS1, KCNH3, C1QTNF7, ADGRA2, SPTLC3, ZSCAN10, WDFY4, HSD17B14, POSTN, GLIS1, NEFH, HLA-DOA, KLHL4, PURG, ATP1A2, CHIT1, STAB1, NHSL2, CCN4, LST1, CARMIL2, VWF, KIRREL1, KCNT2, ODAD3, SGIP1, ITGAX, ROBO2, ALPK2, LAMA2, SLAMF8, KCNN1, CLEC12B, GUCA1A, EBI3, ADGRE1, CPZ, PADI4, NALF1, NUDT10, SLC7A2, ELN, ZNF439, BPIFB2, OR13A1, PPM1E, RGS17, ILDR2, CEBPE, RIMBP3, PLXDC2, SORCS1, ADAMTS5, RUNX1T1, SPINK13, RIC3, CXCL10, TIMP3, CD1E, ZCCHC24, PHF21B, PIEZO2, CMKLR2, ALPL, SYT6, DGKK, SYPL2, UNC80, NPTX2, MEI4, EFHD1, CADM2, SORCS2, SASH3, PCYT1B, NRP2, LILRA4, RNF175, SCN1B, FBLN1, UNC5C, CD36, CNGA3, CCDC8, SPART, DEFB124, BRINP3, MMP19, PCOLCE, EMX2, KRABD1, TF, EVL, HGF, LCP2, BEX2, DYNC2H1, CCN1, COL25A1, TRPC4, ARMC12, DPT, PDCD1LG2, RTL5, CD80, GPR63, CXCL13, ABCB5, SULT1C4, CST1, PTGFR, C1orf162, SIRPB2, GPR155, PCDH18, ZNF728, SCIMP, ABCB1, VEGFC, CES1, GRIN3A, ZNF347, CCN5, RNASE6, LHX2, OR52N4, ZNF568, FGF5, ASPN, FRZB, HSPB7, RBM24, SOD3, GUCY1B1, GDF10, BEND4, CLEC3A, PRDM6, GFRA3, SDK1, RNF150, DNER, FCRL4, PLCL1, AARD, WDR64, MMP9, GUCY1A2, FN1, RNF212, DRC11, SCARA3, APOB, OPCML, JPH4, VSTM2L, CYTH4, ERICH3, ITGA8, TECTA, ISLR, NCAM2, PRICKLE2, CHI3L2, SLC8A3, IL7R, COL26A1, CAV1, TRPC1, PTGDS, DACH2, THEMIS2, SGCG, MOXD1, LILRA5, FOXD3, C5orf46, MYO5A, SDK2, ACSM2B, LRRC18, FAM110B, EVI2A, GALNT17, PNMA8B, MPPED1, ZEB2, ZNF813, APLNR, CPA5, FILIP1, CLEC6A, CHRM2, BCAT1, ZNF853, NSG2, ASIC2, HMGCLL1, THBS1, SLC24A3, AGRP, NKX6-1, CYP26C1, ADGRF5, HAO2, SLC8A1, ITGA11, ZNF835, LAX1, SHANK1, FERMT2, SERPINA10, RGPD1, ZNF665, GFPT2, GABRA5, ZSCAN1, CHST1, ANGPTL3, RASL12, RUFY4, FCGR3A, ADGRB2, SSTR3, INSRR, KCNC1, GDF6, PTCRA, CDH6, BEND6, APOD, EDNRA, SLC27A6, CHRDL1, CHRD, EMILIN1, PLPPR5, PRND, IGDCC3, CALHM6, GDF5, HHIP, EPHA7, LAMA4, KIF6, FLI1, ADRA1D, DCSTAMP, BNC2, MATK, IL10RA, PLA1A, GLP2R, MAGEE1, PPP1R1A, GCM1, C1S, OGN, PDZRN3, GLYATL2, CPEB1, TMIGD3, SEMA3D, GHRL, FXYD6, RGS18, AMHR2, RFLNB, CCR5, SH3GL2, ZNF385D, SCN3A, SHISAL2A, MYT1L, MRAS, GLP1R, RGS22, DNAJB4, PYDC1, SPATA9, PTPN7, FBN1, CYSLTR2, COL5A2, CMYA5, EPCIP, NPR3, RAB31, FOXS1, ENTHD1, CXCL6, CR1, CLEC17A, KIT, SYT14, C1QA, ZNF730, RCVRN, HPSE2, CNTNAP3B, CHST13, MS4A6A, CPB1, CCR8, SEMA3G, PYHIN1, CLEC12A, BCHE, TM6SF1, SPTBN4, KANK4, ATRNL1, DOK2, PGM5, STARD9, LRRN3, TSPAN2, ACTC1, AKT3, MAGEH1, CHRNB2, TMEM35A, SFRP2, FOLR2, LMOD1, SDC2, MEOX2, ZDHHC19, CITED2, MYO1F, SCUBE1, SETBP1, CLEC4D, NMRK2, GREB1, IL16, KLHL32, MATN3, CATSPER1, CLSTN2, AVPR2, DOK6, NAP1L3, IL21R, LCP1, ESR1, OR51E2, VGLL3, TENM4, ST8SIA1, PVALB, HEG1, ADAMTS10, MED12L, SLC12A3, ZNF99, HAS2, SSC5D, ZNF256, ABI3BP, HSD11B1, PDGFD, LRRC4C, ATP6V1G2, NRXN1, PRKG1, PLA2G2D, SLC35F1, PCDHA11, TIGIT, PDZRN4, GLYATL1B, TNFSF18, CDH2, VIP, POMC, CNTN4, NME8, VAT1L, FSTL1, STON1, MYH10, SAMSN1, LHFPL6, SLC12A5, ADD2, LPAR4, LAIR1, CTNNA2, TFPI2, EDIL3, SLCO4C1, HRH2, ISYNA1, IGF1, S1PR3, SSTR2, NPTX1, SERPINI1, LILRA1, PRRX1, PAK5, FGL2, MYBPC2, PTPN5, TMEM200C, ANTXR1, RASGEF1C, EPHA5, ICOS, ZNF662, ZFR2, ADRA1A, C5orf58, TMEM71, GZMK, PLXNC1, TCEAL2, SPARC, GPR85, ZNF354C, ZNF790, RHOJ, PRAM1, TMEM47, PCDHB3, PLXNA4, CHN1, HCST, MOV10L1, TCEAL5, SPSB4, CD48, MMP16, KMO, MEGF10, BICC1, NLGN4Y, EPHB6, PTPRC, OXTR, ABCB4, PTGER3, SPN, BMP8A, PKHD1, CCL19, RSPO2, BTLA, KCNG1, LYPD1, SLC2A7, STPG2, ZNF677, CILP, RASSF2, EFNB3, ZNF415, ADAM19, SCN11A, OLFML1, PPP1R3B, CDH8, MZB1, FPR1, IGLL1, GLI1, PTPRN, MAGEL2, ARHGAP22, FAM20C, HAS1, TPSB2, THSD7B, CYS1, FIBIN, SPOCK2, SV2B, GASK1B, OGDHL, CALCRL, BCAM, ARHGEF25, IGFBP3, WNT6, LAMA1, VGLL1, AR, CELF4, C16orf54, LRRC15, MYO18B, ADAM33, RUNDC3B, RAB3C, KCNN2, TFEC, POPDC1, ANGPT1, TNFRSF13B, KRT81, SYNPO2, CACNA2D1, COL3A1, C14orf132, GPC3, DTX3, SUSD5, MSR1, PHF24, SELE, PDGFRB, PCDHA13, ABCA9, COL4A5, CCR1, ADGRE2, PALM, STK32B, HPGDS, CPXM2, FBXL7, ETV1, PLD4, ZNF423, INA, TRABD2B, B4GALNT2, APOBEC3G, KRT86, DTNA, NPAS4, COL10A1, C8orf34, ZNF648, LHFPL4, MS4A4A, AVPR1A, FMO1, IGSF11, CDK15, FAM171A2, IGSF6, SEMA3A, ZNF804A, MYOZ3, WAS, DYNLRB2, HAMP, ST6GAL2, LOXHD1, SCTR, COLEC12, CALD1, SLC14A1, CYP46A1, TRIM61, PREX2, KCNA2, SPI1, CNRIP1, BAALC, LILRA2, ASTN1, GDF7, ANKRD2, SPP1, CBFA2T3, LEFTY2, ROBO1, FOXP3, DEPP1, C8orf48, DPP10, CYP8B1, RHOH, FOXG1, NCKAP1L, CYP3A43, HCLS1, SLC22A17, C16orf96, NR4A3, MYH6, MSN, KCNA5, TDRD1, TGFB2, MIXL1, TRIM58, TMCC2, CLEC7A, SLITRK4, ZNF208, VSIG4, LPL, WNT1, FGG, OLIG1, ZDHHC22, ZBTB16, MSRB3, FPR2, PTH1R, NLRP4, TULP2, MXRA8, ACSS3, SNX20, FLRT2, NAP1L2, INSYN2B, PRL, LIPN, DEUP1, COL22A1, NR2F2, MYBPH, TRPC6, PTPRQ, S100B, TBX5, DERL3, CILP2, CD27, VCAN, C4A, GXYLT2, ADGRB3, TIPE2, NRK, FAM234B, L1CAM, KLHDC7B, NTRK3, C11orf96, SERPINA1, CLEC4A, LRRC17, NLGN4X, TIMP2, GPBAR1, L3MBTL4, MOBP, CNMD, ELMOD1, TRAF3IP3, CNR1, PNMA8A, LIN28A, EDA2R, SLC24A4, KCNB2, GPX7, DDR2, TUB, RASGRP2, CELF2, CBLN1, AOC3, IL5RA, GRM4, NKAIN4, PLCB2, CD28, FRMPD2, ZIK1, RNASE2, CD33, MRGPRF, NID1, CLEC2L, BASP1, PTPRD, HRC, C1QC, TXNDC2, MYL3, SERPINF1, TREML4, SCN9A, AOAH, INMT, CYRIA, GRIA4, SIRPB1, ZNF850, TNN, ABCA6, ARHGEF17, PALM2AKAP2, CYTIP, ADAMTS8, MAGEB2, HFM1, JAM2, TLR4, ARHGEF6, SLC16A12, GATA3, PDE6B, TBX1, FHL5, BHMT2, TPSD1, SCT, CASS4, P2RX7, SEZ6, PCDHA3, GPR183, ZNF311, TAGAP, CHSY3, DLC1, CLEC4F, FCER1A, ABCA8, CD86, APOE, LRP12, MMP11, KCNK3, EGR2, FAM153A, EFEMP1, PAPPA2, STAP1, PGBD5, F2R, PIK3CG, WDR17, EOMES, SNRPN, SPINK2, NID2, PLGLB2, DOCK2, LTBP1, TBX21, COL19A1, MS4A2, A2M, TUBB4A, CERCAM, GNAO1, WIPF1, TPBGL, PTGIR, FOLR3, CPE, IGFBP7, TCF15, PRKCB, CYBRD1, FIGN, DCHS1, ADAMTSL2, MYLK, TRIM9, PLEKHG4B, CLUL1, APBB1, MAP6, RADIL, CAMK4, FADS1, EPYC, AIF1, ZNF43, MYCT1, PCDHGB4, TMEM119, ZNF610, KLHL6, CTNND2, ST8SIA2, VXN, LUM, COL16A1, NGF, DNAJC5B, CCDC80, ADCYAP1R1, SLIT2, PAH, ZNF521, FIGNL2, ELAVL4, AGT, ADAMTS3, SLC2A3, TRIM46, C17orf107, PLSCR4, HPN, UNC13C, PREX1, CD180, MCHR1, SBK3, HECW1, PTPRT, EXTL1, TAL1, ZNF727, TDRD6, GREM1, PI16, FGFR1, BHLHE22, C4orf50, ZFP92, CAMK1D, DPEP3, CCDC169, ANKRD1, COL1A2, HOXD1, SLC16A7, TSHZ3, ADGRD1, DPP6, RTN1, OLFML3, CPA3, CST4, CCDC184, CCDC154, PID1, MC2R, SLC7A3, RANBP3L, FCGR1A, RIPOR3, SLC1A2, PARM1, SOX17, SMTNL2, RGS4, B3GALT1, NOL4, TMEM169, TAC1, DNAJB13, EPHA3, FXYD7, SCARF2, CCL2, AKR1D1, DCN, UROC1, IRAG1, MN1, TENM3, ZNF559-ZNF177, FRRS1L, THPO, DACT3, GPR84, SPX, NECAB2, IL1R1, APLP1, ATP1B2, NR1H4, ZKSCAN7, SAMD11, KLRF1, AMPH, TLCD5, TNFSF8, FCRL2, SLAMF7, OVCH2, FGF10, ALX4, CYP27C1, EFEMP2, KCNH4, APCDD1L, FOXC2, TMEM132E, MGAT4C, KEL, NXPE2, CASQ2, SKIDA1, PGR, SCN4A, CRISPLD2, C19orf38, MGP, WNT2, ITGA5, EPB41L3, ZNF418, ALAS2, TTYH2, TWIST1, PODNL1, SCAND3, RXRG, CDK14, ZNF331, LILRB4, CHRNA6, SIGLEC14, EBF3, SLC6A17, PACSIN1, P2RY14, GALNT16, SCUBE3, DAB1, HS3ST2, LVRN, SERPINE2, ZNF843, P2RY8, FCN1, PPFIA2, DLG4, HK3, ZNF345, CXCL11, SYT9, ZNF570, PDGFC, FAM180A, C1QL1, RNASE3, APOBEC3H, MEDAG, MAP1B, FZD9, SIGLEC11, NECAB1, RAB9B, ZNF829, RBPJL, LRRTM4, ITGB2, TCF4, RHBDL3, REM1, KCNJ8, PIANP, PRKD1, GPC6, CFH, CBLN4, ADAMTS4, MYOC, TSPAN11, KCTD8, FMN2, NDST4, BMP3, CACNA1A, ZNF114, PRSS50, RND2, ISM1, RSPO1, LRRC32, SLC37A2, UGT3A2, GABBR2, ISLR2, EPHA6, HLA-DQA1, PRR16, PEBP4, SERTM2, TMEM121, SCUBE2, NAV3, GPR150, ZNF559, PTPRM, ADGRB1, HYDIN, DOK5, FHOD3, KCNT1, LKAAEAR1, WNT9B, MPEG1, CPN2, CTSF, TLR7, MYH11, PNMA5, GJC1, GPR174, C11orf87, FAM20A, RGS1, CNIH2, APBA2, PDZD4, CLEC1B, NRP1, CD52, KCNJ16, GALNT18, TCEAL7, TXLNB, CCR2, VAV1, FAM124B, CLEC10A, LRP2, SPON1, CDH18, RTL3, OPRL1, SYNM, PCDHB1, CRHBP, FCRL1, CHRNE, PDPN, METTL24, COL6A5, LDLRAD4, KLHL34, GPR88, FAM178B, KDR, NKX3-2, HIC1, FAM216B, WNT5A, HCN4, CST2, FCRL3, CD93, LRRC3B, LILRB1, UNC79, CLEC9A, XKR5, FGF7, FSTL4, NTM, IKZF1, OMD, CR1L, EBF2, GLI3, CMTM3, SPOCK1, ADAMTS7, SIGLEC9, CFHR3, ZNF660, CUBN, SIGLEC7, FOXF1, ACKR2, TESPA1, JAM3, PRUNE2, FBLN7, TRPM3, DOCK10, GLT8D2, ZNF583, CPB2, SIRPD, BEND5, TACR1, ARHGAP28, KCNK2, SH3RF3, KSR2, RGS7, KCNMB1, TNFSF14, TLR10, SMIM10, RFTN1, CRYGN, DGKB, MNDA, KCNK13, PNMA3, KCND2, STK32A, ADAMTS16, JAKMIP2, TNR, F13A1, ADCY1, TNS1, RCSD1, ABCC9, PTGIS, PRG4, GAPT, ZEB1, ACTN2, CECR2, ZNF569, SYCP2, MTCL3, MACROH2A2, ZFP42, CPT1C, MFAP4, GRID1, LEPR, UCHL1, MDGA2, CH25H, MAEL, SERPINA5, NOVA1, SOX11, RPS6KA6, NAALAD2, TREM2, DRC7, ADGRG2, ZNF98, CST6, CSF2RA, FLT1, NDST3, CTSK, FAT4, NOX4, IFFO1, ADAMTSL1, FBLN2, CD37, OBSL1, BGN, SPARCL1, TBCEL, BIRC7, SCN3B, CCDC102B, ASB11, SELL, MRC1, LRRC25, ZFHX4, ZNF582, SYT3, P4HA3, COL6A2, ST6GALNAC3, CDH11, MBOAT4, CLC, LILRB2, CIBAR2, BMP6, TMEFF2, RASD2, SESN3, ST6GALNAC5, FAM162B, LIN7A, PLPP4, ATP8B2, ATP10A, FCRLA, CLEC11A, SCG3, RGS7BP, HMSD, RPRM, KLHL38, AXL, DNAH11, PTGER1, GJA4, ZFPM2, AQP4, KLF17, HMCN1, RGS9, ZBTB8B, ST8SIA4, DCAF12L2, CYP1B1, SEC14L6, IL6, ARHGAP15, SMC1B, GDNF, CHST8, NACAD, MMP7, NDN, ZNF667, CACNA1H, IL2, EID3, MEI1, ZNF454, GRIA1, CDH20, GPC5, HLA-DQB2, CRB1, WSCD1, EML1, RASSF8, DISC1, ZNF385B, SNAP25, NRXN2, KCNIP1, APELA, CTHRC1, TMEM255A, HS3ST3B1, HAVCR1, BEX3, C20orf203, RCAN2, CCL8, GGT5, FAM184A, HDGFL3, IRF4, KCNA1, NETO1, HEY2, FRMPD4, IL1RAPL2, RIMS1, CLDN11, OVCH1, ADA2, ZDHHC15, ENPEP, SYNE1, C8orf88, NLGN1, SV2A, GPR31, CFAP221, TMSB15A, NTNG2, RAB39A, DISP3, CRYBB1, MAPK10, KCNN3, DNAH8, BST1, STC1, IKZF3, HAND2, TNFRSF4, PCDH17, RECK, PTPN13, ASXL3, COL4A2, SYCP2L, DDIT4L, CCR10, GCSAML, LRRK2, DPYS, KCND1, CHST9, TMEM130, CUX2, SCN4B, OSBPL6, PLEK, PRSS35, KIF5C, ANKRD33B, SHISA2, DCLK1, STUM, ARHGAP25, C4B, CAND2, ZNF157, BPI, PCSK1, COL12A1, ZNF626, DBH, CD40, TG, LY86, EVC, GRIP1, TNFAIP6, SPMAP2L, DSEL, LY9, ADCY2, GALNT13, GRIP2, HHIPL1, COL14A1, CD40LG, MICU3, C5AR2, LSAMP, LAPTM5, COL11A1, ADARB2, DPYSL5, P2RX3, RNF180, GFRA1, TMEM52B, KLHL5, LINGO3, SLC30A3, SYN3, SOHLH1, DAZL, TRMT9B, RETN, ENPP2, RNF217, FAM13C, CACNA2D2, TTC28, P2RY6, SLC6A13, ANKRD53, HIF3A, ITIH5, PLN, CNTNAP3, GPHA2, TRO, NEFM, RGL1, GNG2, GAMT, PDLIM3, NRG3, CCN2, KIF1A, GYPC, MLNR, MAPK4, LRCH2, GRIK2, YPEL1, CMTM5, VCAM1, NNMT, NREP, ATP8A2, SIGLEC6, AEBP1, GADL1, CLEC2B, LOX, TAGLN, DACT1, GRPR, ZNF469, AMIGO2, PHYHIPL, ADGRE3, FFAR3, WNK3, FAM43B, GPM6A, GPRASP1, PRELP, LY6H, SLC22A9, TDRD10, PMP2, OR51E1, INHA, MGARP, ZNF71, KCNH7, MFGE8, SLC36A2, LUZP2, NUDT11, SCG2, ITGBL1, NFASC, CEP15, S100Z, GJA5, CRMP1, TAFA1, HS3ST4, MPP2, CKM, THY1, SRSF12, STXBP5L, CXCL9, ZNF229, RAB39B, JPH3, ST3GAL6, BOC, IGLL5, ABCA1, C8A, HP, MROH9, SVEP1, SYT15, GLB1L3, UTRN, LRRC38, LGI2, DNM3, NKAPL, TWIST2, FCRL6, FREM1, LTBP2, RELN, PCDH9, KIF5A, MSC, TRIM50, CCKAR, TMEFF1, P2RY10, COL24A1, KIAA0408, SYDE1, FILIP1L, OLR1, MTUS2, PCDH10, ZNF683, GNGT2, TEK, CLIP3, CYP7B1, SERPING1, TAFA5, GASK1A, CHST7, SRPX2, CD22, CDK5R2, RASD1, CTCFL, GLRB, EEF1A2, SLAMF1, CST5, GRM1, NOG, ARMH4, FNDC1, KCTD16, GRIK3, SYNDIG1, CIMAP3, CX3CR1, RERG, SUCNR1, FBN2, ROR2, DGKI, GIMAP4, CORIN, GAS1, ADGRL2, PTCHD4, SH2D1A, SMO, ZNF471, CFAP54, NXPH3, ZNF676, CHST11, LY96, JAKMIP1, CSF2RB, ZNF470, ECEL1, DPYSL3, SYT11, FAT3, C7, GRIK4, PDE1A, CDYL2, EVI2B, ELOVL2, PNOC, CRISPLD1, OLFML2B, COL1A1, MDFIC, ANGPTL2, RD3, CSF3R, ENOX1, REEP2, CEND1, TMEM273, FXYD2, RBPMS2, MS4A7, MEX3B, GIMAP8, DCLK3, CLCNKB, TSKS, IGDCC4, VSTM4, ST8SIA5, ADAMTS1, IGFBP5, CNTN3, NEXMIF, TUSC3, COL8A1, C1QB, DRP2, ARHGAP31, RBMS3, PKIA, COL6A1, NPTXR, TNFSF4, ITPR1, STON1-GTF2A1L, TDRP, EDNRB, MROH2B, LRRC4B, ZBTB10, ZSCAN23, TUBB8B, KCNQ3, GYPE, NCAM1, FCER1G, NLRP3, GUCY1A1, KIAA1755, UNC13A, BHMT, CYP21A2, SEZ6L, TMEM26, C19orf84, PDE1B, TRIM55, ANOS1, IGF2, NRROS, ZNF366, KCNC3, CSDC2, RET, MAP2, ZNF540, POU3F3, RIMKLB, ZNF793, SULF1, FGL1, LRFN1, LBH, MPDZ, PRKCQ, GRIA2, CD53, ODAPH, NDNF, PDGFRA, FCRL5, HSF5, HTRA3, ZPLD1, CD109, PABPC5, GALNT15, DKK2, BSN, SLA, C3, ITGA4, SELP, ALKAL1, MMP13, MAP9, PKD1L3, ZNF66, RORB, LRFN5, FMOD, MCEMP1, LZTS1, PTH2R, GADD45B, MAP1LC3C, FDCSP, RIMS2, C3AR1, DHH, ITGA9, P2RY12, PRICKLE1, CPXM1, GABRA2, IGSF21, BTK, XKR4, DPY19L2, INHBA, PSMA8, CNTN1, ZNF285, NBEA, NLRP12, TUBA1A, CD38, SHISA7, FBLN5, TLR1, CCL23, PCDH15, P2RY13, SNCAIP, RAB33A, SOX5, PDE10A, LAT2, KCNA3, PTCH2, SFRP4, SHOC1, CX3CL1, HTR2A, ZNF878, YPEL4, MORN5, F2RL2, HTR1F, SHC4, CD84, GNB4, SLC7A14, CCR4, VTN, SPACA6, CDH10, C10orf90, CCL11, SNURF, ZNF625, CNTLN, AOX1, FCGR2B, THSD7A, GSDME, SARDH, THBS4, ZFP82, MILR1, GAP43, SCN7A, ZNF135, PLA2G5, CD1D, ADAMTS18, CPED1, TPSAB1, PLAU, ADAM12, TLR8, TMEM108, SOAT2, GTSF1, SRRM4, CD163, SMIM43, CSF1R, SIGLEC8, ANXA6, OLFM1

Column: 12876_2021_1869_MOESM2_ESM.xlsx-mRNA-Unnamed_1
Caption: molecular features across GIAD, a procedure was designed with analytic pipeline outlined in Fig. **2**  Additional file 2. Molecular characterization of TGF-beta in GIACs
Genes (1684): CST5, SHC3, RHBDL3, WASF3, FHL5, RBMS3, PALMD, BRINP1, CHRDL1, KCNH6, PALM2AKAP2, RNF217, MEOX1, TENM2, HTR2A, SLC16A7, PDGFRB, IL6ST, PTGIS, COL6A2, SCARA3, ATP6V1G2, CMA1, HTRA1, GEM, PDLIM4, RBPMS2, PCYT1B, CYS1, CLDN11, MEX3B, DKK3, PLIN1, CACNA1H, MS4A2, TM6SF1, GLRB, FBN1, TFPI2, KCNMB2, CHL1, PDZRN4, CDC42EP3, NPR1, PCP4, KIRREL1, MAMDC2, NECAB1, FHL1, CST2, DCLK1, MYCT1, LDOC1, GPR17, LRRC55, PABPC4L, FAM110B, ADGRA2, RBM20, FAT3, WNT2B, KCNE4, TUSC3, FAM171B, INHBA, PLCL1, GPIHBP1, LTBP2, TPH1, SPEG, SEMA3A, COL6A1, NPBWR1, HDX, SLC6A17, KCNMA1, THBS1, IGSF10, ELANE, DES, CACNA2D3, PRSS23, PCDHGA3, ADAMTSL3, SFRP1, MAP1B, PDZD4, DIRAS2, CMTM5, MAB21L1, APLNR, FGF9, KCNB1, ACTA1, SACK1D, CTNNA2, ANTXR1, NHSL2, FIBIN, LKAAEAR1, APELA, CRLF1, SHISA3, C22orf23, RADIL, RASD1, OLFML3, FOXF1, LPAR1, LOX, HEYL, MYLK, PLXDC2, PLPP7, LUZP2, ARSB, OLIG1, CDK5R2, ST8SIA1, PRICKLE1, ISLR2, HSPB8, ATOH8, KLHL5, ADAM33, CCDC136, PCDHGA4, DLC1, SLC45A1, DOCK3, SOBP, FGF13, C4orf54, RASGRF2, CPM, SELE, SLC18A1, ST18, IGSF11, HS6ST3, PCDHB7, HSPB6, NRXN3, RLBP1, FAM216B, FAM43B, SLC8A1, NTSR1, RGS7, STMN4, PAPPA2, ST3GAL3, SV2B, HSPA2, FRRS1L, COPZ2, ASPN, CHST15, NFATC4, DOCK11, UNC45B, ZDBF2, WNT9A, DIO2, TAGLN, TAC1, HIF3A, STK32B, NEXMIF, CBLN4, PTPRS, HTR7, ADAMTS10, ZNF843, HMCN1, ARHGEF25, ALK, CNTNAP3B, SCG3, COMP, RBM24, FAM180A, KIF3C, INSYN2B, ERG, BCHE, SAMD11, TENM4, EXTL1, COL4A4, PRUNE2, LYVE1, CAVIN1, COL4A6, SMPX, COL5A2, FLNA, PEBP4, HACD4, ATP1B2, SORCS1, SESN3, FGF14, PRICKLE2, LAMA2, TMEM178A, CSDC2, TGFBR3, TSPAN9, TRIM9, SHISA9, PAMR1, PCDHGA2, FGD5, ADAMTSL1, POSTN, LRRTM4, C14orf132, MS4A4E, TMEM100, FEV, DNAJB5, PDE4B, AMER3, ATP1A2, RERG, HSPG2, FBXL7, SLCO1C1, DRD5, OPRD1, PRND, FAP, SHISAL1, LGI4, KCNH2, SSBP2, C3orf18, TCEAL2, MYH11, FAXC, NANOS1, ZEB2, TNR, DAAM2, MC5R, ZNF540, EPHA6, PCDH18, CLEC4G, FLRT2, PPP2R2B, TRIM55, CNKSR2, FLRT1, CHRM2, CCN5, GCG, ADGRA1, EGR2, RPRML, MYOZ3, JAM2, GPR142, WNT16, GLP2R, TECTA, CLC, RAB9B, KCNJ6, KCNC1, CFH, SLC8A3, CNTN4, ADGRL2, EFS, GLI2, COL8A1, FAM20C, GRIA2, HSD17B6, SCN5A, DGKI, CDH22, RET, NXPE2, SH3BGR, IHO1, PCDHGB7, ACTG2, CNRIP1, AMOTL1, KCTD12, ITGA11, LMO3, ARHGEF26, HECTD2, PCDH7, PLEKHG4B, CDH4, ARNT2, ESR1, AQP4, SMYD1, ZNF454, TACR1, ZPLD1, CPB1, ADCY1, TIMP3, LHX6, GDF7, SCUBE1, SIGLEC6, GRIK2, LGALS12, GOLGA8M, PCSK2, KCNT2, PYGM, POPDC1, MMP2, EMILIN1, COL25A1, TNN, SPOCK3, CX3CR1, SEMA3G, SCN7A, PHF21B, CTSK, CNIH2, C3orf80, STXBP5L, CCN3, NLGN1, ADGRG2, CACNG4, SERPINE1, SV2C, NUDT10, CCDC69, GALR1, MARVELD1, EMILIN3, KHDRBS2, MYOZ2, CDO1, ATP8B2, ACTA2, GXYLT2, ODAD2, ROBO2, SPART, SLITRK3, LIX1, UNC80, SHE, MGP, GNAO1, TGFB3, LRP1B, ZNF135, LPP, ISLR, SEZ6, AGTR1, ZNF385B, IL6, SNAP91, TMSB15A, SLC7A3, SST, KCNMB1, AJAP1, ADAMTSL2, MRGPRF, INSYN1, BSN, OR51E2, PDE1A, COL12A1, SRPX, SLITRK4, GYPC, TAL1, AZU1, CHST8, ANXA6, NCS1, ZCCHC18, SYT11, BMP3, TRPS1, MLNR, EFEMP1, GPRASP1, BRINP2, PCDH9, MASP1, SERPINF1, CHODL, CSRP1, BOC, MAGI2, MACF1, QKI, GPR88, CPZ, ADGRL3, BEND6, ACKR1, VSTM2A, ISM1, SGIP1, FAT4, GLT8D2, GFAP, FAM229B, LOXL4, SCN1B, DRP2, CRYAB, ALX4, CHGA, SMOC2, PYGO1, PCDHA8, RIC3, KCNA5, TLL1, MMP23B, PDGFRL, ACTN2, KCNIP3, LDB3, GFRA1, SCARA5, RGS2, DUSP26, COL15A1, GRPR, PRKAR2B, DOK5, MPPED1, CEMIP, PCDHGB5, AOX1, LOXHD1, TRPC1, LINGO3, P4HA3, FMN2, AARD, BGN, KCNJ5, LRRC4C, GAPT, CAMK2A, MAN1C1, ALDH1A3, FOXF2, PCDHB10, LYNX1, SMAD9, KIRREL3, SFRP4, SCGN, DDR2, TRO, CASQ2, NPTX1, PCDHGA12, RAB23, MYOC, MTCL3, SELP, CD93, MAP3K20, SYNPO, CSPG4, CNTNAP3, GRP, GSTM5, LRRN2, PCOLCE, PDZRN3, SETBP1, ARHGEF17, PRTG, KCNB2, PDE10A, CALCRL, MYEF2, PRDM8, LONRF2, EPHB6, PODN, DIXDC1, GDF6, THBS2, PEG10, TNS1, PCP4L1, PHYHIPL, ANGPTL1, PURG, ITPR1, ZCCHC24, SLITRK5, RELN, ANGPTL7, SYP, PDZD2, TGFB2, MEGF11, RIMS1, MUSK, FKBP7, ADAMTS3, OTUD7A, TMOD1, CACNA1C, FYCO1, NOVA1, COL1A1, SDK1, S1PR3, CA6, BAG2, GPR20, LRRC3B, COLEC12, GFOD1, GPM6A, LPL, COL4A2, NCAM1, CRMP1, PECAM1, CAP2, OLFML2B, KCTD8, RSPO1, PRELP, TGFB1I1, CDON, ADAM12, ANGPTL2, SYNC, ULK2, PRPH, ADAMTS2, KIF5C, DPYS, WNT7A, HSPB2, C7, NOS1, ADAMTS18, TMEM255A, CACNA1A, PLXNA4, PCDHGC3, SORBS1, AKAP12, GHRL, GPM6B, THSD7A, IL31RA, NGF, EYA1, FGFR1, COL5A1, UBE2QL1, ATP10A, ATP1A3, MEF2C, REM1, LIX1L, ALDH1B1, TCEAL7, TCF4, RGS22, ADAM22, LAMA4, ABCA9, ADAM23, FAM167A, ADAMTS16, APCDD1, PDLIM3, RBFOX3, SERPING1, MRAS, PIEZO2, NTN1, PLN, CFL2, PTPN5, PDE4D, ROR2, FRMD6, COL9A3, LTBP1, MCEMP1, SYNE1, PRRX1, PAPLN, FRY, BMPER, GJA1, CLEC10A, COX7A1, BICC1, TNNT3, CCNA1, VIT, DCHS1, PENK, SLIT1, PRKG1, RIMKLB, CFAP90, ATP8B4, PAPPA, VWA5B2, TAFA4, SLITRK2, GAP43, DMD, COL24A1, NACAD, GASK1A, MFAP5, RASA4B, HTR2B, TRPM3, NTN3, ROBO1, BTBD17, TNC, LEPR, ARK2C, CHRDL2, ACTC1, GREB1, RNASE3, TSHZ3, MMRN1, RTL3, VWC2, GPR52, CD300E, P2RY14, PLPPR4, RHOJ, SCHIP1, NPTX2, PTGER1, PTPRM, DCX, SLC8A2, CCDC80, CES1, SPARC, TWIST1, ARMCX2, CPE, SLC2A4, CSRP2, CLIP4, SCN9A, SERPINE2, PTPRQ, ITGA9, ZNF354C, PABPC5, SNURF, MKX, GNAZ, MMRN2, EDNRA, FOXC2, GFPT2, LHFPL6, MPO, VWF, ZBTB47, CCDC178, RGS4, PHF24, MC2R, HIC1, PLCXD3, NXPE1, CYP1B1, PBX3, LGI1, TWIST2, CCIN, FAM124A, HSD11B1, SNTG2, NLGN3, PDE1B, SCN3B, OPCML, DACT1, POU3F2, C14orf39, ASTN1, OMD, CNTN2, C1S, SEZ6L, SNRPN, ADGRB3, LILRA1, ADCY2, GRIA1, FOXP2, PGM5, CCKAR, STEAP4, CPXM2, RAB39A, XKR7, FBXO32, MYRIP, RORB, CD1C, DYNC1I1, SORBS2, AKT3, TRAM1L1, MYL9, ZEB1, TSPAN2, IGF1, MYOM1, SLC35F1, NCAM2, RASD2, ABCA6, ZBTB16, SSC5D, DGKB, ZDHHC22, FBLN5, CLIP3, CELF2, DGKG, BMP6, CNTN6, DNAJB4, SGCD, RYR2, FGF10, NFASC, IL17RD, PALLD, ABI3BP, CELF3, NIPAL4, CYBRD1, PHLDB2, ADH1A, ABCC9, THY1, NPR2, CPEB1, RNF150, PCBP3, EHD2, LIPI, EVC, SCUBE2, CPXM1, PYY, TLR7, KIF5A, SLC4A3, BEND5, FN1, KIAA1755, FBLN1, NXPH3, CCN1, FBLN2, WNK3, TOX, TMEM119, MICU3, SCRG1, PXDN, HFM1, VAT1L, MTURN, WNT6, GLIS1, TNXB, TMEFF2, AKAP6, GLI3, GUCY1A1, CHRNB2, CNR1, PAK3, NPY1R, DCLK2, CHRM4, CLIC4, FBLN7, C1QTNF3, CLVS2, CYYR1, ITGBL1, CDH23, C11orf96, MAP7D3, ANKS1B, NLRP3, SLC18A3, PKD2, BPI, COL19A1, GPR183, CXCL12, KANK2, GDNF, GALNT17, SFRP2, ABCA8, OLFM3, LRRC18, TPM2, FEZ1, FAM135B, MAP1A, RYR3, BCL2, RGS7BP, TGFBR1, MLLT11, ANK2, CHSY3, CCDC8, POPDC2, PPFIA2, KLF15, FNDC5, DACH2, TIMP2, PCDH10, NOX4, LRP12, CNTN1, ANKRD65, PALM, RSPO2, DTNA, CALY, ELN, ITGA7, C8orf48, HPSE2, TIPE3, RBPMS, NGB, CYP2U1, DPP6, LRRN4CL, FAM124B, CDH10, NOG, ATP2B4, LRRC32, PALD1, CD300LG, MN1, RANBP3L, KCNQ2, AP1S2, KATNAL1, TCF21, KCNK17, RGS9, RGS5, HLF, VXN, NMRK2, ZNF423, MXRA7, VCAN, KLF9, CCN2, PRKN, CYSLTR1, SCN4B, B3GALT2, PHLDB1, KLF17, DLG2, VIP, RGMA, FCAR, RPS6KA6, PCDHB4, PLA2G4C, IL10, SBSPON, REEP1, ZNF25, HDAC4, BMERB1, PCDHGC5, SLIT3, THBS4, SORCS2, HEPACAM2, HAS1, AXL, TRIL, COL16A1, MID2, PGR, FAM180B, FCER1A, AHNAK2, LINGO2, PKNOX2, NEXN, ALKAL1, INSM1, PIP4P2, ARMH4, GPBAR1, ST8SIA2, NTRK2, GPR173, FGF1, PNMA8A, FREM1, CACNB2, CORIN, CD302, NRSN1, SCG2, ADGRB1, HGF, CYRIA, SLITRK6, CHRNA3, TSPAN18, NTS, IGSF9B, MLN, PLA2G2C, LZTS1, FSTL1, STRA6, TRPC4, KY, ADAMTS1, PHOX2A, SELENOM, LCN6, ASXL3, HHIP, CLXN, CRISPLD2, CLEC3B, GREM2, ADAMTS8, NR4A3, DLG4, FHOD3, SULT1C4, MORN5, MAMLD1, MEIS1, PCDHGA9, ADARB1, AFF3, COL7A1, STUM, THSD7B, LGI2, DPT, CAND2, NKD1, CMYA5, MOXD1, IL24, A2M, GPER1, LIMS2, ARHGAP20, RASGRP2, ZNF853, RORA, PCDHGA5, VENTX, SNAP25, COL21A1, MFAP4, SYN2, ALAS2, FRMPD3, ZNF536, SCN3A, GPR162, ST6GALNAC5, FZD1, RNF112, GLIPR1, HACD1, RUNX1T1, SMIM10, PRDM5, CBX7, ECM2, CBLN1, PBX1, SVEP1, CRTAC1, GABRA5, APCDD1L, CCDC154, DSEL, PTCHD4, SH3PXD2B, GPR15, CNN1, TPM1, MYOT, GPC6, TMEM71, ICA1L, LAMP5, ZNF677, SLC24A3, KCNN2, ATRNL1, RETN, ANKRD53, ZCCHC12, MEOX2, EBF3, PDE1C, GRIK3, FRZB, SNED1, RECK, CEP112, C1QTNF9, TLR4, PCLO, YPEL4, CTNND2, ECEL1, PPP1R14A, PDK4, PRIMA1, NIPSNAP3B, POU3F3, JAM3, RFX6, KCNA1, ITGA8, KCNQ5, TMC3, NPAS4, DPY19L2, RIMBP2, FXYD1, STARD9, NKX3-2, IGFBP4, TUBB6, TRARG1, ATP2B3, PRDM6, FXYD6, ADAMTS12, DMPK, SYT6, CDKL2, BARX1, NALCN, ADH1B, ST6GAL2, LUM, PDE3A, STON1-GTF2A1L, PCDHA12, RPRM, PROK1, UNC13A, BAALC, SFTPD, PLCD4, NRXN2, MCC, TPO, CCDC9B, PTPRT, IRAG1, MYOCD, ELAVL4, ZNF727, ADRB3, PKIA, EFEMP2, SCN2B, WDR17, OGN, SHC4, RNF180, ZFHX4, SPMAP2L, MROH2B, ATP8A2, SULF1, ADCYAP1, CCN4, ID4, DACT3, OSBPL6, INKA2, PCSK1, CDH19, ARL10, TTLL7, PTCHD1, TDRD9, KLHL32, VEGFC, SYNDIG1, LDLRAD4, CADM3, CALD1, MAGEE1, EBF2, NPR3, PLD5, THRSP, PIRT, HDGFL3, ZSCAN23, REEP2, PTGIR, GALNT16, NSG2, TMOD2, ITIH5, SORCS3, IGDCC4, NPTXR, CD300LB, SUSD5, SLC22A17, NUDT11, HSPB3, OLFML1, NRG3, NMUR1, STK32A, PMP22, PSD, NBEA, FNDC1, NAP1L3, ZNF483, LRRC17, SYNPO2, PDGFC, PLSCR4, C1QTNF2, KLF12, KLHL4, KCNIP1, HOPX, NIBAN1, PRKD1, IGFBP6, KCND2, NKX2-2, F8, DEFB124, ZSCAN18, PKD1, NPAS3, COL4A5, NTNG1, FNBP1, IGLON5, KCNJ8, GPR135, EFNB3, LARP6, MYH10, RAI2, ITGB1BP2, FABP4, GREM1, PPP1R3C, DKK2, EML1, SRRM4, ITIH3, AVPR1A, ADHFE1, TXLNB, DYNLT5, PLPPR5, PLAGL1, MPZ, MAP6, ZFPM2, SLIT2, APBB1, DLX5, ZNF662, COL1A2, SLC9A9, SLC7A14, DPYSL4, PTCH2, RIMS3, MAPT, MTUS2, CHGB, CD163, CCL11, TRPC3, PI16, PTX3, FILIP1, EPHA3, CC2D2A, EEF1A2, PNCK, ELOVL4, EDA2R, PAM, FOXS1, WNT9B, MEDAG, NAV3, FAM107A, ITPKB, PPP1R1A, KCNK3, SGCA, FAM181B, UTRN, SH3GL2, RGMB, SLC18A2, LAYN, C1QL1, TCF23, ARMCX1, CD36, NNMT, KLHL33, LRRK2, C4A, NEUROD1, ZDHHC15, HAS2, C16orf89, CTNNA3, SLC5A7, LSAMP, MMP19, IL1R1, WSCD2, TACR2, TENT5B, TMEM74, CDK14, FGL2, NDN, PDE2A, EPM2A, GGT5, NXPE4, SIX2, ZFP28, NNAT, GPR34, ZNF385D, RCAN2, GAS1, PTHLH, HMX2, GPR155, NID1, FILIP1L, FAM13C, CALHM5, XKR4, INAFM2, LDB2, CCL14, RNF144A, LRRN3, DNAJC18, MYO5A, ADCY5, CARTPT, SLC7A2, DHH, C3orf70, ADRA1B, DDIT4L, TUNAR, S1PR1, PLEKHO1, TMEM178B, PARVA, KCNK2, LRRC10B, ASPA, PRRG3, KCND1, PCDH19, HMGCLL1, KL, LURAP1, FAM110D, MSRB3, SYNM, MAP2, WFDC1, COL14A1, NLGN2, HSPA12A, CHRNA4, GPX8, CSRNP3, CTSG, PI15, AOC3, SMTN, ZNF582, DYNC2H1, CAV1, MSANTD3-TMEFF1, PDE5A, GRM4, SOX17, LCN10, RSPO3, IGFBP7, PTN, TMEM132E, DCN, NRXN1, CD200, GNG11, TMEM130, CYP7B1, SVIL, ADIPOQ, STON1, RCVRN, PWWP3B, PRKCB, HSPB7, TMTC1, C1QTNF7, KIAA0408, CILP, ITGA5, USP51, RTL8B, ISL1, KIF1A, SYT4, ANGPT1, EPHA7, DOK6, MPPED2, FLNC, STMN2, SPARCL1, PCDHA2, SNCA, ITGB3, GRIK5, IGDCC3, PTH1R, GDF10, AMER2, ADD2, SGCE, KLHL38, LIPN, STAB1, DCAF12L2, TNNI3K, ARHGEF15, NTNG2, FAXDC2, MAP9, GJC1, MAGEL2, COL11A2, TMEM35A, CYTL1, FOXD3, AEBP1, ANTXR2, PDPN, DZIP1, ZMAT1, MMP13, MAPK10, BMPR1B, NACC2, DLX1, NPY5R, CADM2, SALL2, COL8A2, DPYSL5, CRISPLD1, PHOX2B, EPYC, AR, WSCD1, RAB31, CLDN10, CNTN3, SOD3, ENOX1, AP3B2, PLAC9, CACNA2D1, KCNS2, GALNT15, SH3RF3, SCARF2, TSHZ2, CIDEA, EPHA5, GRIN2A, TIE1, PTGDS, PNMA8B, PDE8B, C8orf88, TMEM179, PHYHIP, LRFN5, MGAT5B, GPR78, HOXA4, NDST4, SPOCK1, FCN1, PCDHGB6, PRNP, BHLHE22, LRCH2, ACTN1, TENM3, SHISA2, SOX5, RHOB, SV2A, TAGLN3, CFHR3, MAB21L2, TGFBI, JAKMIP2, LTBP3, CGNL1, ARSI, VIPR2, NRP2, CORO2B, ZNF471, JPH4, PRPH2, TMCC2, ASB5, GLP1R, SPMAP2, GFRA2, NEFM, CLMP, GLI1, LMOD1, CCL19, VSTM1, BCAT1, DPP10, DCT, CAVIN2, MGARP, LEP, ANOS1, PTPRN, FGF5, KERA, NGFR, RASSF8, AMPH, RTL5, COL10A1, EMCN, TRABD2B, PDLIM7, TMEM200B, TTC28, TUBA1A, IL17B, DNAAF9, DRAXIN, GASK1B, C1QTNF4, TUB, MDGA1, FERMT2, NKAPL, PLXNB3, PREX2, CORO6, ABCB4, TCEAL5, FMO1, NUAK1, CDH11, GOLGA8O, DENND5A, LRRC7, TRPM8, PRG4, INMT, GRID1, ZNF660, PCDH11X, KCNA2, PIANP, KIAA1614, SCN11A, RXRG, CLEC11A, IGFBP5, NELL1, LMX1A, F13A1, TMEFF1, MXRA8, PLIN4, METTL24, FAM163A, TYRP1, PDE7B, CH25H, PCDHA3, PLA2G5, ITGA1, BHMT2, TMEM47, ADGRD1, CD109, ZNF521, GHR, PCDHA10, MMP16, HMCN2, TRIM61, DPYSL3, APOD, KIF19, PEG3, TNS2, VSTM4, TNFAIP6, DAZL, KIT, CNTNAP1, NRK, CPED1, PDGFRA, CUBN, MRGPRE, STAC, C2CD4C, SLC6A2, NKX2-5, SAMD4A, MYT1, FGF2, CASQ1, VGLL3, NR2F1, NAP1L2, HAND1, TSPAN11, TEAD1, MPDZ, ECRG4, PTGFR, ABRA, YPEL1, RAB3C, C1R, SYDE1, NTRK3, RAB44, ARG1, VLDLR, JPH2, NTM, MAPK4, GNB4, CLDN5, HEG1, CBX6, FBXL22, DNAH9, ADRA1A, RASL12, LMOD3, CAB39L, PPP1R12B, MEIS3, IMPG2, FGF7, TEK, GPRASP2, ASB2, IQSEC3, PLP1, TMEM252, EPB41L3, TAFA5, ARHGAP31, GNG4, ADCYAP1R1, BNC2, KLHL41, COL6A3, PTGER3, SPON1, COL4A3, NPIPB8, DIPK2B, IGFN1, NEGR1, C11orf87, LRRTM1, SSPN, GNG7, ZNF835, SNAI2, CPA3, COL3A1, SRPX2, LPAR4, PRKAA2, GNAL, SVOP, HAND2, SYPL2, DMGDH, WWTR1, CNGA3, SDC3, UCN3, RIMS2, PMP2, GOLGA8R, LMO1, GUCY1B1, ZNF667, C4B
